Paper: PMC4002427
Gene lists read by software from the paper's tables and supplementary files (Rummagene). Names were converted to human gene symbols, whatever the organism studied; row order is not kept.

Column: pone.0092298.s002.xlsx-TableS1-Unnamed_1
Caption: study of immune related genes validated further. In total, 44 SNPs from 41 genes (**Table S1**)  44 SNPs from 41 genes were employed for validation. (XLSX)  Click here for additional data file
Genes (41): IGF1R, RAC2, LAMA2, DLL3, PFN2, PIK3C2A, HLA-DPB1, COL5A2, VAV3, COL4A4, SELENOV, RPS16, PPP1R10, PARP2, CD163L1, SUPT5H, CD180, COL6A6, IL4R, ITGA2B, PIK3C2G, CD2AP, COL4A1, DGKB, COL5A3, PLEKHG2, TNR, CD82, KLK3, FCGBP, ITGA6, HLA-DRB1, CD22, ITGB1, MYH14, TIMM50, PLVAP, PRKCB, IL12A, DGKH, VAV1

Column: pone.0092298.s005.xlsx-TableS4-Unnamed_7
Caption: 108 and 1056 SNPs have p-values of <0.01 and <0.05, respectively (Figure S1 and **Table S4**)  All significant SNPs with P value<0.05 from the TDT test of exome sequencing. (XLSX)  Click here for additional data file
Genes (510): ERCC6, ZNF285, EMC10, SYNE1, PIK3C2A, TBX10, RBM43, DNAJB8, MAPK12, CARHSP1, KNG1, TACC2, AMPD2, TRPM8, TGFBR2, CEP89, ABCF1, CTTNBP2, TANC1, CDHR4, PHLDB3, PRIMA1, RAC2, SVIL, NOSTRIN, ZP2, VPS52, DLG1, CLEC4G, IGSF21, ADCY9, RHPN2, PLA2G4C, PTGER2, CNGB1, CRELD2, DPYD, RYR2, EEF2KMT, WDSUB1, EFCAB13, KPNB1, KYAT3, CLVS1, GBP5, EEF1D, DDX21, AGPS, FMNL2, KIF2C, MINDY4, CCDC40, WDR46, EHMT2, PLXNA2, LY75, PLA2G4A, TFIP11, KL, FGD6, RAD52, NOTCH4, CPAMD8, DUOX1, LGR4, IRF8, FAM20C, ADCY10, NMI, BBS4, KIF21B, TEF, SPTBN5, ALG12, WDR88, TG, PIK3R4, GALR1, SORBS2, SCNN1B, EPC1, RNASEL, ZNF229, ST8SIA3, CEP290, GNPNAT1, SLC45A3, ITGA6, GALK2, MYBPC1, SLC12A2, STYK1, PSMC6, BICC1, RGSL1, CPPED1, THSD4, GPIHBP1, ARHGAP22, HSPA13, MPC1, CLEC12B, ARFGEF3, VAV3, STK33, PKD1L2, PYCR3, SCIN, PER3, HNRNPF, DOCK2, KCNIP1, FSCB, RPS16, PLAUR, THSD7B, CHRNA4, PTCH2, CPNE4, MRNIP, APOL3, PIK3C2G, PPL, CD180, EDDM3A, SLC27A3, TIMELESS, PLCZ1, CA8, SIGLEC11, SFI1, TMEM170B, VRK3, PFDN6, ITGA2B, FLT3, SERPINI1, CRLS1, RPS6KB2, CASD1, ART5, CDCA7, PHF21B, UBN1, ETAA1, NOMO1, CGB7, TLE1, ATF6B, ZBED4, MDGA2, TNFRSF11A, NEK9, TREX1, RHOT2, TMEM160, SCN2A, PPFIBP1, TNR, ERICH6B, OR10H5, ABCD3, KATNB1, GLDC, CACNA2D4, B3GLCT, FUCA2, ETNK2, C21orf91, GRAMD1A, SHLD2, TIMM50, ASB2, ZNF648, PITRM1, RESF1, ADCY4, NPBWR1, ACVRL1, SLC66A2, OR4L1, CSMD1, MROH8, CEBPZ, CABP4, CLEC2A, LIFR, ZNF705A, MSRB3, SORCS1, ADTRP, PRSS1, PNLIPRP3, CTBP2, SOX21, GKN2, UNC93B1, ITFG2, CEACAM20, MYO5C, AP1M2, TNKS2, TPM4, IL12A, ZC2HC1C, ZNF180, COL4A4, FERMT2, ZNF214, MICAL3, CD163L1, ROGDI, CD22, TTC5, DNM1L, DGKB, ADGRV1, TMCC3, CARD8, PPP1R14A, PRKCB, RPS13, IVL, SCCPDH, KYNU, TMPRSS6, CALCR, FLVCR1, HK2, TLE6, GBP7, WBP2, CORO1B, ELF5, MTHFD1, SOX13, HSH2D, BST2, RBFOX3, MYBPC2, USH2A, GPATCH1, KIF19, FAM227B, DLL3, GCNT2, DGKH, ULK4, IGF1R, PCSK6, AHNAK2, PTPN12, SLIT3, SGCE, PDXDC1, MYOM2, ITGB1, PFN2, GPLD1, NCSTN, HGFAC, PXDNL, ACAD9, TEAD3, COL4A1, ABCD2, NAPRT, PLD5, LRP2, TMCO1, TMA7, ALG1L2, DDX24, APBB1IP, RNPEP, GRB14, TTLL13, COG3, ALG1, FAM78B, CHI3L2, TRAF7, SUPT5H, NELL2, STK10, COL5A2, PPP5C, FBXW12, WDFY4, ARRDC4, CACNB3, TRAIP, PRF1, PRKAG2, COPS9, ZKSCAN2, PIK3AP1, LRP6, CFAP97, ATR, BRCA1, PCGF3, CGRRF1, KRT85, N4BP2, CNTNAP2, COPS2, MFSD1, DNM2, ESD, ENTPD5, TMEM132B, RAD18, SPATA13, SKI, ITM2B, OR2T12, KRT84, PHKG1, YIPF7, MCPH1, NAV1, CNOT11, KIAA0319, ZDHHC11, PLXNB1, ALDH5A1, DIDO1, DNMT1, KIF1A, ANKRD27, CDH23, NUDT17, CARNMT1, TMEM72, KALRN, DNAJC10, COL5A3, FBLN1, OR10H3, COL6A6, IL4R, DSC1, NWD1, RCBTB2, NMRK1, LDLR, OC90, NTMT2, CACUL1, DRICH1, DYRK2, HPS4, FBXO25, NENF, GAS2L3, ZRANB1, COLGALT2, CASQ2, CDK7, IFT74, FGD2, ADAMTS20, RHBG, PLEKHG2, ANAPC4, ENPP6, PPP1R13B, SLC12A1, BOD1, FANCE, EMILIN2, SLFN14, DHTKD1, GSTP1, FMN1, LRP3, SEL1L2, SLC34A2, GPR61, DPT, MRPS17, ARHGAP9, ARHGEF16, STYX, RNF13, SLC7A9, YJU2B, SMCHD1, FCRL6, RGS12, LAMA2, CD2AP, HLA-DPB1, EIF4A3, SSB, RNF123, GNAT2, PRKCQ, CLC, PLXNB2, TNRC6B, PARP2, LTBR, BTF3, NEDD4L, ZAN, KRT75, OTOS, DYTN, HJURP, RPN2, UBA7, SLC1A5, CEACAM21, CMC2, CABP2, KLK3, POLR1A, DOCK6, ZC3H11D, MAST4, MSI1, PRM2, SCN3A, ITGB3, SELPLG, NUP153, ADGRE1, MVB12A, CGB5, FER, MAGI2, TCF12, IP6K1, WDR75, CENPU, AICDA, TBX1, ANKRD30B, ADGRG3, TMEM119, BAZ2B, GID8, PRIMPOL, ACVR1, PKP2, PDS5B, GNAI3, BIVM, LINS1, OR13F1, ADAMTS17, SYNM, EPSTI1, USP22, ATRIP, GSG1, EEF2K, CCNB1IP1, PAX7, PPP1R10, CD82, PRSS2, SLC25A27, NR2C1, DNAJC15, PNLIPRP2, ASTN1, PEG10, GLYR1, CGN, FCRL4, PLK3, NCR3, KCNT2, HSD3B1, NPAS1, LGALS8, TFPI, SBF1, HAO2, DEPP1, NR2F2, ZNF70, MUC4, OR13G1, MYH14, PRR3, TRIM5, VAV1, TSPAN11, SBNO2, GRM6, ASPDH, CMIP, TBC1D7, FAM184B, FCGBP, ERCC2, ANKRD35, ERGIC2, FAM151B, FAM180A, RPGRIP1, AMACR, PRM1, RUSC2, PLVAP, COL26A1
